Paper: PMC11394813
Source: Rummagene, which extracts columns of genes from supplementary tables. Genes are given as human symbols even where the study used another organism, and not in the table's order.

Column: ijms-25-09236.nxml-Table_1-Gene
Genes (12): LEF1, IL18, JAK2, IL15, IL6, IL22, DKK1, STAT3, JAK1, IL10, FGF2, STAT1
